Paper: PMC10817039
Source: Rummagene, which extracts columns of genes from supplementary tables. Genes are given as human symbols even where the study used another organism, and not in the table's order.

Column: medi-103-e36799.nxml-Table_1-Genes
Genes (5): IRAK3 ANXA2 GAPDH PTPN11 NPPA

Column: medi-103-e36799.nxml-Table_2-Gene_symbol
Genes (8): IRAK3 CD14 STAT3 PTPN11 ANXA2 LY96 CEBPB CTSG
